Paper: PMC13504844
Source: Rummagene, which extracts columns of genes from supplementary tables. Genes are given as human symbols even where the study used another organism, and not in the table's order.

Column: jitc-14-8-s001.docx-1-gene
Genes (8): TBX5, MYO16, RAB38, CCDC6, DPYD, VNN1, CDH18, UPP2
